Paper: PMC9922817
Gene lists read by software from the paper's tables and supplementary files (Rummagene). Names were converted to human gene symbols, whatever the organism studied; row order is not kept.

Column: mmc4.xlsx-pulse-chase-Gene_names
Caption: Supplemental Table S3
Genes (78): ATP5F1A, ATP5F1B, ATP5F1C, ATP5F1D, ATP5ME, ATP5MG, ATP5PB, ATP5PD, ATP5PF, ATP5PO, COX4I1, COX5A, COX5B, COX6A1, COX6B1, COX7A2, COX7B, COX7C, COX8A, COXFA4, CYC1, DMAC2, DMAC2L, MT-ATP6, MT-ATP8, MT-CO1, MT-CO2, MT-CO3, MT-ND1, MT-ND3, MT-ND4, MT-ND5, NDUFA10, NDUFA11, NDUFA12, NDUFA13, NDUFA2, NDUFA3, NDUFA5, NDUFA6, NDUFA7, NDUFA8, NDUFA9, NDUFAB1, NDUFB1, NDUFB10, NDUFB11, NDUFB2, NDUFB3, NDUFB4, NDUFB5, NDUFB6, NDUFB7, NDUFB8, NDUFB9, NDUFC1, NDUFS1, NDUFS2, NDUFS3, NDUFS4, NDUFS5, NDUFS6, NDUFS7, NDUFS8, NDUFV1, NDUFV2, NDUFV3, SDHA, SDHB, SDHC, SDHD, UQCR10, UQCR11, UQCRB, UQCRC1, UQCRC2, UQCRH, UQCRQ
